Paper: PMC9883463
Source: Rummagene, which extracts columns of genes from supplementary tables. Genes are given as human symbols even where the study used another organism, and not in the table's order.

Column: 41467_2023_36174_MOESM9_ESM.xlsx-Supplementary_Fig_4-Unnamed_2
Genes (25): CDC45, CDC6, CDC7, CDK2, CDK4, CDK5, CDK6, CDK7, CDT1, DBF4, MCM2, MCM3, MCM4, MCM5, MCM6, MCM7, ORC1, ORC2, ORC3, ORC4, ORC5, ORC6, RPA1, RPA2, RPA3

Column: 41467_2023_36174_MOESM9_ESM.xlsx-Supplementary_Fig_4-Unnamed_18
Genes (30): ANAPC1, ANAPC10, ANAPC11, ANAPC13, ANAPC2, ANAPC4, ANAPC5, ANAPC7, CCNB1, CCNB2, CCNB3, CDC16, CDC23, CDC26, CDC27, CDC7, CHEK2, FZR1, MYT1, PLK1, PLK2, PLK3, PLK4, PLK5, PRC1, RAD21, SLK, SMC3, STAG2, WEE1

Column: 41467_2023_36174_MOESM9_ESM.xlsx-Supplementary_Fig_4-Unnamed_66
Genes (26): DAG1, DLX1, DLX2, ERBB3, ERBB4, FGFR3, FOXO1, HES5, ID2, IL6ST, KCNJ10, LAMA2, LGI4, MYRF, NF1, NKX2-2, NRG3, OLIG1, PTPN11, RAC1, RBPJ, SOX10, SOX4, TCF7L2, TGFBR2, WASF3

Column: 41467_2023_36174_MOESM9_ESM.xlsx-Supplementary_Fig_4-Unnamed_77
Genes (242): ABI1, ACTL6B, AGRN, AGTPBP1, AMIGO1, ANK3, APOE, APP, ARHGEF28, ARK2C, ARX, ATCAY, ATG7, ATP8A2, ATXN1, ATXN2, BACE1, BAIAP2, BCAN, BICDL1, BMP4, BMP7, BOC, BRSK1, BRSK2, BSN, BTBD3, CADM1, CAPRIN2, CASP3, CAST, CC2D1A, CDK5R1, CHL1, CHRM1, CHRNA3, CHRNA7, CHRNB2, CIT, CLASP2, CLSTN3, CNP, CNTN1, CNTN2, CNTNAP2, CRMP1, CTNNA2, CUX2, CXCR4, DCC, DCX, DICER1, DLG1, DLX1, DLX2, DNER, DPYSL4, DSCAM, EBF2, ECEL1, EFNA2, EFNA5, EFNB1, EFNB3, EGR1, EGR2, EPHA4, EPHB1, ERBB4, ERC2, ETV4, FABP7, FAIM2, FGFR2, FGFR3, FIG4, FMR1, FOXC1, FOXG1, FYN, GABRB2, GABRG2, GALNS, GALR2, GAP43, GEM, GLI2, GPM6A, GPRIN1, GRID2, GRIN3A, GSK3B, GSN, GSX2, HDAC1, HES1, HES5, HIPK2, HTR6, HTRA2, HTT, IGF1, IL1RAPL1, ISL2, ITGB1, ITGB3, ITSN1, JMY, KALRN, KCNJ10, KCNJ2, KIDINS220, KIF1A, KIF23, KIF3A, KLF9, KNDC1, L1CAM, LAMB1, LCN2, LRP1, LRRC4, LRRTM4, LYN, MAG, MAP1B, MAP2, MAPK8IP2, MAPT, MARK2, MATN2, MCF2, MECP2, METRN, MICALL1, MKKS, MKS1, MOG, MRAS, MTMR2, MTOR, MYCBP2, MYCN, MYO6, NCAM2, NCAN, NCDN, NEIL3, NEU4, NEUROD2, NF1, NFKBIA, NLGN1, NLGN3, NOG, NR2E1, NRN1, NRTN, NRXN2, NTN1, NTNG1, NTRK2, NUAK1, NUMBL, NYAP1, OPHN1, PAK3, PAK4, PALM, PCDH15, PFN1, PFN2, PIN1, PITX3, PLAT, PLXNA3, PLXNA4, PLXNB1, PMP22, POU4F1, PRICKLE2, PRKCA, PSEN1, PSEN2, PTGS2, PTPN11, PTPRE, PURA, RAB3A, RAC1, RAC3, RAPGEF4, RAPH1, RB1, RBPJ, RELN, RERE, RGS2, RIMS1, ROBO2, ROR2, RTN3, RTN4, RUNX1, S100B, SARM1, SEMA3A, SEMA4A, SEMA4D, SEZ6L, SHANK1, SIX4, SLC11A2, SLC9A6, SLIT1, SLITRK2, SLITRK6, SMN1, SOX2, SPR, SS18, SS18L1, ST8SIA2, STAM, STMN1, SULF1, TAMALIN, TBCE, TENM4, TGFB2, THBS2, THRA, TNR, TPBG, TSC1, UBE4B, ULK1, ULK2, UNC5C, VAMP7, WEE1, ZSWIM6

Column: 41467_2023_36174_MOESM9_ESM.xlsx-Supplementary_Fig_4-Unnamed_88
Genes (32): CNP, CNTN1, CXCR4, DLX1, DLX2, DUSP10, FGFR3, GSX2, HDAC1, HES1, HES5, ID2, ID4, MGAT5B, MTOR, MYRF, NF1, NKX2-2, NKX6-2, NLGN3, NTRK2, OLIG1, RICTOR, RTN4, SOX10, SOX6, SOX8, SOX9, TENM4, THRA, TSPAN2, VCAN

Column: 41467_2023_36174_MOESM9_ESM.xlsx-Supplementary_Fig_4-Unnamed_99
Genes (15): DLX1, DLX2, FGFR3, FOXO1, HES5, ID2, IL6ST, KCNJ10, LAMA2, MYRF, NKX2-2, OLIG1, TCF7L2, TGFBR2, WASF3
